Paper: PMC3790333
Source: Rummagene, which extracts columns of genes from supplementary tables. Genes are given as human symbols even where the study used another organism, and not in the table's order.

Column: v1.xml-Table_1-GeneSymbol
Genes (38): CXCL1, CXCL10, CXCL11, CXCL2, CXCL3, CXCL5, CXCL9, IFNA1, IFNA10, IFNA13, IFNA17, IFNA21, IFNA5, IFNA7, IFNA8, IFNG, IFNL1, IFNL2, IFNLR1, IL12B, IL13, IL15, IL16, IL18, IL18RAP, IL1A, IL1B, IL1RN, IL20, IL22, IL23A, IL24, IL27RA, IL32, IL4, IL6, TNF, TNFAIP6
